Source: Rummagene, which extracts columns of genes from supplementary tables. Genes are given as human symbols even where the study used another organism, and not in the table's order.

Genes (34): JAK1, RAD21, SF3B1, IDH2, KRAS, IDH1, NTRK1, CDKN2A, SUZ12, FAT1, AXIN1, NFE2L2, ERBB2, PBRM1, KDR, ATM, TP53, CDK12, CDK6, RB1, TET1, NRAS, BRAF, ERBB3, PIK3CA, MYC, CCNE1, FGFR2, TSC1, CTNNB1, SMAD4, TERT, MDM2, BAP1
Column: cancers-16-00325.nxml-Table_1-Genes

Paper: PMC10814719
